Source: Rummagene, which extracts columns of genes from supplementary tables. Genes are given as human symbols even where the study used another organism, and not in the table's order.

Genes (255): AADACL2 ABCA13 ABCG5 ABHD16A ABLIM3 ACTL8 ACTR3B ADAMTSL1 AGMO AHNAK2 AKNAD1 AKR1C4 ALG2 ALS2CL ANAPC5 ANKRD18A ANKRD2 ANKRD30B ANKRD34C ANKRD44 ANXA2 ANXA3 ARHGAP32 ASAP2 ASPG ATM ATP5MG ATP8B3 ATXN1 BMP2 BRAF BRINP1 BTBD1 C1orf174 CAAP1 CARNS1 CCDC198 CCDC9 CCL24 CCND3 CD82 CEP162 CEP350 CES2 CES4A CFAP298 CFAP57 CILP2 CITED1 CLEC18B CLEC2D CNGA1 COBL COG2 COL12A1 COL6A6 COMMD7 CST8 CXCL6 CYGB DAB2IP DCBLD2 DDX11 DEF8 DEPP1 DHX16 DLG5 DNAAF4 DNAH10 DPEP3 DPYS EFHC2 EPPK1 ERCC3 ESYT2 FAM133B FAT3 FGF18 FMN2 FOS FRG2C FYB1 GABRA5 GLI2 GPATCH3 GPD1 GPR149 GRIN2C GRIN2D HCFC2 HCN1 HGD HOXB1 HOXC4 HPS1 HS6ST1 HSD17B12 HTR1E IER5L IFT43 IGLL5 INTS1 INTS9 IPO11 IQSEC2 IQSEC3 KCNH6 KCNV1 KCTD16 KIF14 KIF26A KL KRAS KRTAP4-11 KRTAP9-6 LETM1 LHX6 LMBRD2 LMNTD1 LRFN2 LRRC4C LTB MAOA MAP7 MAPK4 MBD6 MED16 MESP2 MINK1 MLH1 MMP27 MPP7 MST1 MTHFSD MTRES1 MTRR MUC5B MYO1E NCOR1 NEK1 NFE2L2 NOSTRIN NRAS NRSN1 NT5DC1 NUP214 OR10G4 OR2AT4 OR2T34 OR51S1 OR7E24 OR8B8 OXR1 PADI3 PARP4 PAXIP1 PCDH15 PCGF2 PCM1 PCMTD1 PCSK5 PDLIM1 PDXDC1 PDZD7 PLB1 PLCB1 PLCB2 PLCH2 PLEK2 PNLIPRP3 PNRC2 POLD2 PPIP5K2 PRAMEF11 PRB4 PRKD2 PROSER3 PSD PSMB11 PTPRD QTMAN RAB31 RAI2 RCE1 RGS18 RIN2 RINT1 RPL37 RRM2B RSF1 RYR2 SALL1 SCN10A SEC14L1 SEMA5B SEMA7A SERPING1 SH3TC1 SIGLEC10 SLC17A6 SLC22A2 SLC2A14 SLC9B2 SLCO1C1 SLIT1 SMC6 SMIM17 SNCAIP SNRPA SP140 SPATA31C2 SPATA31E1 SPATA4 SPRR2G SUN1 SYNE2 TAS2R4 TBX4 TCF7L1 TEFM TENM4 TEX15 TEX26 TMEM121 TMEM131 TMEM132D TMEM151B TMEM63C TRIM16 TRPM4 TTLL5 TUT1 UGT2B7 UNC80 UPK1B UROS USP6 VAC14 VIL1 VWDE ZCCHC7 ZIM3 ZNF181 ZNF382 ZNF410 ZNF460 ZNF462 ZNF492 ZNF512B ZNF675 ZNF676 ZNF729 ZNF799 ZNF804B ZSCAN18
Column: bcj201524x1.xls-Sheet1-Unnamed_5
Caption: Click here for additional data file

Paper: PMC4382665
